Source: Rummagene, which extracts columns of genes from supplementary tables. Genes are given as human symbols even where the study used another organism, and not in the table's order.

Genes (17): ADGRG1, ANP32B, ASPH, CRIM1, CTSB, EFEMP1, ESRP2, FBLN1, KRT19, KRT7, MEF2D, PEA15, PLAU, POLR2A, PTMS, RPS6, SPARC
Column: v1.xml-Table_3-CircRNA_name

Paper: PMC13599296
